Paper: PMC11373733 (part 1 of 4)
Source: Rummagene, which extracts columns of genes from supplementary tables. Genes are given as human symbols even where the study used another organism, and not in the table's order.

Column: ABR-13-34_Suppl1.pdf-0-GNG7
Genes (26): ABCA8 ADHFE1 ADRB2 AFF3 ASPA ASXL3 C16orf89 CBX7 CIRBP CLEC3B FAM107A FXYD1 GPER1 LCN10 LCN6 LTBP4 MAL MUSK MYRIP NDRG2 PHYHD1 PKNOX2 RAI2 SCN4B TMT1A VAMP2

Column: ABR-13-34_Suppl1.pdf-1-KIT
Genes (13): ADH1B ANKRD29 ATOH8 CACNA2D2 CAPN6 DPT GFRA1 GSTM5 HDC IQCN ISL1 JAM2 PLCXD3

Column: ABR-13-34_Suppl1.pdf-2-PGM5P4
Genes (40): ACACB ADAMTSL1 ARHGAP24 BAALC C3orf18 CADM2 CADM3 CBFA2T3 CEP68 ENTREP1 FAM117A FAM149A FAM181B FCER1A GREM2 IL11RA JPH4 KAT2B LIFR LYL1 MAOB MYMX NICN1 PACRG PCSK2 PEBP4 PI16 PRKN RGS11 RIC3 RNF112 SNRPN SNURF SYNGR1 TCF21 TNXB TXNIP ZNF385B ZNF540 ZNF662

Column: ABR-13-34_Suppl1.pdf-3-GSN
Genes (35): AMT BEND5 CAVIN2 CCDC159 CEP85L CKMT2 CLDN5 CYP21A2 ELANE FRY GTF2IRD2 GTF2IRD2B ITIH5 KAT6B LEPR LYRM9 MASP2 MFAP4 NLGN1 NOP53 PCDH9 PLP1 PTPRS RAPGEF3 RERGL SCARA5 SCN7A SERINC4 SHISA6 SLC25A42 SORCS1 TTC28 VIPR2 ZBTB16 ZNF536

Column: ABR-13-34_Suppl1.pdf-4-EIF3L
Genes (39): ANKRD65 ASAP3 C21orf140 CA11 CGNL1 CLU CTSF CTXND1 DSCAML1 GFRA3 GPM6A GRK5 GSTM2 ITM2A KLF15 LGI1 LMF1 MAMDC2 MUSTN1 NEXMIF NRXN1 PBXIP1 PNPLA7 POU6F1 PRIMA1 PTGDS RCAN2 RHEX SETBP1 SLC27A1 SLC8A3 STOX2 STUM TMEM100 TMEM220 TMEM8B TSPAN7 TSPOAP1 WDR17

Column: ABR-13-34_Suppl1.pdf-5-ACKR1
Genes (40): ADAMTSL3 ARHGEF37 ATP1B2 CCDC149 CNTN3 CNTN4 CYB5D2 DET1 DGLUCY DIRAS1 ECRG4 FAIM2 GFRA2 GOLGA8O GPR146 KCNMB2 KLHDC1 LDOC1 LONRF2 MAB21L1 MAGEE1 MTURN NCAM1 NEGR1 NIM1K NTN4 PDE2A PDZD4 PLAC9 PRX PTGER1 SCN2B SLC14A1 SLC2A11 SMAD9 TLE4 TNS2 ZFP2 ZMAT1 ZNF626

Column: ABR-13-34_Suppl1.pdf-6-PCDH19
Genes (43): ADAM33 ADAMTS15 AVPR2 BMPER BMX CAB39L CACNA2D3 CARF CCL14 CD302 CTDSP1 CYBRD1 DMGDH FHL1 FOXN3 GALNT16 GHR GNAZ GOLGA8R GPR155 GRIN2A MMRN1 NAP1L2 NFIX NOVA1 NTRK3 PGM5 PLCD1 RASGRP2 RXRG SEC14L5 SLC16A12 SLC22A17 SOBP SORBS2 SOX10 SSBP2 ST8SIA1 TENM2 TGFBR2 TPO XKR4 ZSCAN18

Column: ABR-13-34_Suppl1.pdf-7-EFCC1
Genes (37): ABI3BP ADH1A ATOSA ATP1A2 C22orf23 COL4A5 DUSP19 ECHDC2 EPHB6 FAM110B FMOD GDF7 GRIK3 GSPT2 HMCN2 KLF9 KLHL3 LGI4 LRRC17 MAP1LC3C MARCHF8 ME3 MTMR10 NME5 PDE1C PDE7B PRRT1 PXK RADIL RELN RNF180 RTL5 STK32B TCP11L2 TEF TOM1L2 WASF3

Column: ABR-13-34_Suppl1.pdf-8-KCTD8
Genes (39): ABCA6 ACADL AR C1QTNF7 C7 CCDC85A CD1C CFD CNTN2 COL4A6 DUSP26 FAM13C FAM153A FBXW4 GOLGA8N GPR162 HPGDS INSYN1 KL LAMA2 LRRTM1 MAPK10 MARF1 MITF MS4A4E NHLRC4 NR3C2 NRIP2 OGN RBL2 RPS6KA6 SMARCD3 SNTG2 SPTBN4 TACR1 TUB VIT ZNF287 ZNF677

Column: ABR-13-34_Suppl1.pdf-9-OTUD7A
Genes (39): ABCC8 AHNAK BDH2 C1QTNF2 CALCOCO1 CCM2L COL4A3 DCLK1 EIF4B FAM110D FBXL17 FLT3LG GALNT17 GOLGA8Q HS6ST3 INSRR ITPR1 KCNA2 KCNT2 KRT222 LARP6 LDB3 LURAP1 MXD4 MYO15A NATD1 NLGN3 OLFM1 PID1 PTH1R PTPRZ1 SLC2A4 SMIM14 SRPX TTLL7 VEGFD ZNF132 ZNF135 ZNF467

Column: ABR-13-34_Suppl1.pdf-10-ING4
Genes (39): ABCA10 ADRA1A ANK2 ARB2A CCL21 CDK15 CNKSR2 COL23A1 CTNND2 ENPP3 ERO1B FAM13A GMPR GOLGA8T GPIHBP1 ID4 JAKMIP3 KANK3 KCNH1 LPAR1 MPZ NFIC NPAS3 NR2F2 NRG2 PAIP2B PLPP3 PRCD PRKAA2 PTPN5 SCARA3 SGSM1 SIGLEC6 SLC9A9 SYNE1 TRAM1L1 VMAC WDTC1 ZDHHC15

Column: ABR-13-34_Suppl1.pdf-11-PRKACB
Genes (38): ADGRD1 ANKRD35 CARNS1 CHRDL1 CRTC1 CYYR1 DLG4 EIF4E3 ENTPD3 ETFBKMT EZH1 FAXDC2 GATA2 GCSAML GDF10 GRIA3 IL33 KCNQ5 KIAA0408 LRIG1 LRRC2 MEGF11 MS4A2 MT-ND6 MTFR1L NFASC PIANP PNMA8B PRRT2 PTGER3 RGMB RGS13 SALL2 TDRD10 TOX TSPYL5 UNC80 ZNF354C

Column: ABR-13-34_Suppl1.pdf-12-CPQ
Genes (37): ACBD4 ADCY5 ADPRM CCDC180 CCNI CFAP410 EFCAB6 FGF13 GLP2R GPM6B GPRASP1 HMGCLL1 ISCU KCNB1 KCNK3 MAP6 MICU3 NBEA NFIA NMUR1 PDE1A PPP2R3A ROR1 SCN3A SLC48A1 SLITRK5 SMDT1 SPRYD3 SRL STIM1 TAFA2 TCEAL3 TDRP TMEM59L TRPM3 ZNF418 ZNF582

Column: ABR-13-34_Suppl1.pdf-13-ADGRL3
Genes (34): C22orf39 CHL1 CLEC10A CLSTN2 DCHS2 EPB41L4A FBLN1 GNAO1 GOLGA8H GPR20 HRC KCTD18 LDB2 LRRC4B LTC4S MATN2 MLYCD MT1M OPCML P2RX2 PAK3 PPM1K PTCH1 PYGM RIMBP2 SCD5 SECISBP2L SESN3 SHE SLC17A7 ZBTB4 ZKSCAN7 ZNF175 ZNF471

Column: ABR-13-34_Suppl1.pdf-14-PMP2
Genes (42): AK5 ANGPTL1 CAND2 CCDC106 COLGALT2 CPE CPEB1 DAAM2 DUSP22 EEF2 EFS ETFRF1 FOXO4 FYCO1 HLF KIF1A KLF2 KLF8 MAPRE3 MTCL3 NCKAP5 NUTM2D P2RY12 PDK4 PLA2G4B RAB3C RIMS3 SERTM1 SIK2 SLC16A7 TNNI3K TOX2 TPSAB1 TRIM73 TRIOBP TXLNB USP51 WBP1 WNT6 ZCWPW2 ZNF358 ZNF483

Column: ABR-13-34_Suppl1.pdf-15-SLCO2A1
Genes (37): ADCY2 ANKRD33B ARHGEF6 BBOF1 C10orf143 C16orf86 CACHD1 CCDC69 CD300LG CFAP91 CNR1 CPED1 CYP2U1 DENND2A DMD FNDC5 GAMT HSPB6 KLHL36 MYOT NIPSNAP3B PHF1 PPP1R1A PRKAR2B PTGER2 RIMS4 SEMA3D SFRP1 SLC25A4 SNX1 SRSF5 TAPT1 TLL1 TMEM252 TSC22D3 TSPYL1 YPEL1

Column: ABR-13-34_Suppl1.pdf-16-NISCH
Genes (35): ACOX2 ADGRB3 ANAPC16 BEX4 BHMT2 CA5B CERS4 COLEC11 CRY2 CTSO DNAJC18 DYNC2H1 GCK GGTA1 GOLGA8K GPR17 INPP5B LHPP LIMS2 MCC MID2 NPTXR PDE4C PGR PODN RPRM SCUBE2 SERP2 SHC2 SHISA3 TMEM232 TNRC6C VWA5A ZNF395 ZNF575

Column: ABR-13-34_Suppl1.pdf-17-RPH3AL-AS
Genes (40): ABCA9 ADIRF ARHGAP6 BBS1 C14orf132 CACNB4 CDH19 CDHR3 CERT1 COL14A1 CORO2B CXCL12 CYFIP2 FAM219B FIGN GIMAP1 KCNQ4 KCNS2 LARGE1 LIMCH1 LRRN4CL MTMR3 MTSS1 PIRT RAB44 RBPMS2 RNLS SEMA3G SETMAR SLC5A7 SLC6A16 SYT15 TCEA2 TCEAL2 TMEM131L TMEM35A TPSB2 VXN ZBTB20 ZNF862

Column: ABR-13-34_Suppl1.pdf-18-RNF212
Genes (41): APBB1 ARMCX4 ATP8A2 BCL2 BMERB1 CRBN CUX2 CZIB DCAF5 DDX17 DMRTA1 FLT3 GRIK5 KCNK2 LMOD1 LYNX1 MMRN2 NACAD NR2F1 NSG2 PKHD1L1 PLPP1 PPP1R3E RAB9B RECK RET RPL3 S1PR1 SCN3B SLC1A2 SLC26A4 SPATA6 TMEM150A TMEM175 TTLL3 VPS13D VSTM2A WSCD1 ZNF382 ZNF425 ZNF835

Column: ABR-13-34_Suppl1.pdf-19-FBLN5
Genes (37): ARHGDIG ARRDC4 ASMTL ATP6V1G2 B3GAT1 CDO1 CLDN10 CMA1 CYP11A1 DIXDC1 DNAAF9 FAM135B FMN2 GABBR1 GRIA4 GYPC HSFX2 INPP5A LRRC3B MAGEH1 MOAP1 MYEF2 PDZD2 PPP1R3C RAMP3 RASA4B RBM43 RORB RSPO1 SCNN1D SELP SGCA SOX5 TNFSF12 TNNT3 UNC79 USHBP1

Column: ABR-13-34_Suppl1.pdf-20-KIF5C
Genes (40): ADGRB1 ARMCX1 ARMCX2 BBS2 C1QL1 CACNA2D1 CCDC178 CD36 DCN DLG2 F10 FAM229B FGF10 GPR88 HTR7 KCNIP1 MAGI2 MRTFB MSRA MYOC MYOCD MYOM2 NKX2-3 NUTM2A PAM POLR3GL PREX2 RBM20 RGS7BP SENP7 SGSM2 SLC25A27 TADA2B TAL1 TMEM225 TMEM25 TMTC1 WDFY2 WLS ZXDA

Column: ABR-13-34_Suppl1.pdf-21-GOLGA8J
Genes (35): ACAT1 ADD1 ALKAL2 ARHGEF9 CASQ2 CCL19 CHADL CITED2 CNRIP1 CTC1 CTSG DEXI DTX3 EML1 FBXO25 FOXD3 FOXJ2 HEXD HRH2 IGSF1 IGSF10 LOC728743 MYH11 PLIN5 RASIP1 RNF150 RORA SEC22C SH2B1 SLC27A6 SLITRK6 SMIM38 STARD9 TEK WSCD2

Column: ABR-13-34_Suppl1.pdf-22-GARNL3
Genes (42): AMIGO1 AOC3 BHMT CEP126 CPA3 DHRS12 DORIP1 GPRASP2 KIAA0513 KLF11 MOCS1 NDNF NEIL1 NGFR NPY NPY1R NR3C1 PBX1 PDK2 PER1 PINK1 PRELP RANBP3L RASA4 RBMS3 RUNX1T1 RYR3 SFRP5 SLAIN1 SLC16A2 SNAP91 SNX33 SUN2 SV2C TLE5 TMEM88 TSPAN11 VLDLR ZBTB22 ZNF10 ZNF441 ZNF570

Column: ABR-13-34_Suppl1.pdf-23-ZNF837
Genes (36): APOD ARHGAP20 ARHGEF26 CD1E CHRD COL25A1 COLEC12 DNAJC27 ENDOV GCOM1 GPR27 HSPB2 HSPB8 IL6ST JMY KLHL33 LOC728392 METTL24 MINDY1 NDN PARD3B PDZRN3 PLN PTPRD RAB6B SAP30L SNRK ST3GAL3 SYNPO SYNPO2 TMEM178A TPSD1 ZER1 ZNF383 ZNF512B ZNF568

Column: ABR-13-34_Suppl1.pdf-24-RAMP2-AS
Genes (37): AMY2B ANKDD1A BMP5 C1QTNF9 CBX6 CH25H CKB DELE1 DEMA1 EEF1A1 FOXP2 FXYD6 GPD1L HIF3A ICA1L KCNJ12 LRFN5 MASP1 MFAP5 MYZAP PEAR1 PHYHIPL PRDM11 PRPH2 RGS5 SCN1B SDR39U1 SLC1A7 SMARCA2 SYP TIPE3 UFSP2 ULK2 VWC2 ZCCHC24 ZFP28 ZNF580

Column: ABR-13-34_Suppl1.pdf-25-ASTN2
Genes (37): AASS ARNT2 ASB8 CC2D2A CECR2 DENND2B EPM2A FAHD2B FAM184B FAT4 FZD4 GNAL GPBAR1 HEMK1 MAP2K5 MAPK8IP1 MEOX1 MTERF4 MXI1 PLA2G6 PLXNB3 PRDM5 PRICKLE1 PTPRB RAB30 RBP5 RGL4 RGS9 SCN11A SIK3 SLC26A7 SNCG SPARCL1 SST ZNF516 ZNF671 ZNF846

Column: ABR-13-34_Suppl1.pdf-26-H2BP1
Genes (41): ACKR2 APCDD1 ASB2 ASTN1 ATP8A1 C12orf57 CCKAR CLCNKA CLEC4F DIRAS3 FABP4 FLRT2 FOXF1 GASK1A GPX3 IGFBP6 IL34 JAM3 KRABD2 MT-ND5 OBSL1 PCMTD1 PLEKHH3 PRDM8 PRICKLE2 RCBTB2 RFESD RGMA SH3GL2 SPART STMN2 SYT4 TARS3 TBC1D17 TGFBR3 TMOD1 TSPYL2 USP20 WDR13 ZNF362 ZNF491

Column: ABR-13-34_Suppl1.pdf-27-CCN5
Genes (41): A4GALT AHDC1 ARHGAP10 ARHGEF25 C1QTNF3 CASTOR1 CCDC110 CHODL CIMAP3 CSAD CSRP2 DNAJC4 FAM161B FHIT FLRT1 GAS6 ITGA9 LMO2 NDST2 PER3 PLIN4 RBP7 RIMKLB S100B SH3BGR SLC29A1 SNTA1 SVEP1 TECTA TIAM1 TMEM47 TRMT10B TSC2 TUSC1 UBE2QL1 UST XPA YPEL4 ZC3H6 ZNF546 ZNF747

Column: ABR-13-34_Suppl1.pdf-28-FGF10-AS1
Genes (36): ARHGEF33 CALY CCDC154 CTNNA2 CYP46A1 ESRRB EVI5L FRMD3 GAB1 HOXA4 HSPB7 KANK2 KCNIP3 LDB1 MECP2 MICALL1 MVB12B NKAPL NXPH3 PIK3IP1 PTCH2 RGS6 SBSPON SCG3 SEZ6L SKIDA1 SVOP SYN2 SYNE3 TCEAL7 TMEM198 TMEM273 TUBG2 ZNF385D ZNF853 ZSCAN26

Column: ABR-13-34_Suppl1.pdf-29-SLC35F1
Genes (40): ABHD8 ACCS ADCY4 AGTR1 APLP1 C1orf167 CD59 CD99L2 CDH23 CLIP3 CNTN1 CPO CRLF1 DCP1B DPF3 DSEL DTWD1 DZIP1 EFNA5 KLHL22 MAPKBP1 MAPT NFATC4 NKX6-2 NPDC1 PEG3 POLI PPP6R2 SFTPD SIDT2 SLC25A34 SPACA9 SPAG16 SPEG TTLL1 TTLL11 VSTM4 WDR91 ZNF347 ZNF70

Column: ABR-13-34_Suppl1.pdf-30-CCDC89
Genes (39): ABHD14A ANO2 APBB3 BARX1 BCHE C10orf105 CCDC188 CFH COL4A4 COX4I2 DACT3 DTX1 EBF1 ENPP6 GIMAP8 HSFX1 ITGA8 KCND3 LINGO2 MPI MRGPRF NAP1L3 NAP1L5 P2RY14 PCBP3 PITPNM2 PPM1L PTPRT RBM5 RUNDC3B SEPTIN6 SLC16A11 SOX2 TCEAL1 TIMP3 TLR5 XKR6 ZHX3 ZNF793

Column: ABR-13-34_Suppl1.pdf-31-KY
Genes (39): ADRB3 AQP4 BORCS7 CCDC107 CCDC152 CNTFR CRHBP ENPP2 EVL KCNN3 KIF19 KIF6 KLHL14 L1CAM LSP1 MROH7 NBPF12 NEK1 NPAS4 OSR1 PHF24 PLCD4 PLCL1 RAB11B RPS6KA2 RUFY3 SAXO4 SHISA9 SLC24A5 SLC45A1 STK33 SUOX TNS1 TRIM9 UNC5C VSIR ZNF181 ZNF25 ZNF280D

Column: ABR-13-34_Suppl1.pdf-32-ACADSB
Genes (41): ABTB1 ACSM5 ADAM23 ANGPTL7 ANO5 ARHGAP44 ATRNL1 C1QTNF4 CAMK2B CAMTA2 CCDC121 CDKN1C CPB1 CRTAP CTIF CYS1 EGFL8 ESR1 HHAT IGFN1 IQSEC3 LASP1NB LMO3 MARCHF2 PHF21A PSIP1 RPS6KA5 SEC31B SH3BGRL SIGLEC11 SLIT3 SOCS2 SORBS1 SYT15B TMEM143 TOR1AIP1 UBXN6 WNT2B ZFP90 ZNF559 ZNF665

Column: ABR-13-34_Suppl1.pdf-33-LINC01279
Genes (35): AGO4 B3GALT2 C11orf68 C14orf180 CLK4 COL21A1 CREBRF EFHD1 FAM120B GIMAP6 GRIA1 GYPE HCFC2 HERC1 MIDEAS MPP2 MYOZ3 NAALAD2 NPR1 PALM PRKCE PTPN13 RAB37 SCNN1B SEMA3E SSC5D SSTR2 TAB1 TMEM108 TMOD2 TSPYL4 UBAP1L VPS39 ZNF345 ZNF415

Column: ABR-13-34_Suppl1.pdf-34-PTPN21
Genes (38): ABCA3 ADAMTS8 AFF1 AMN1 ARK2C BLTP1 CASQ1 CFHR1 CLEC9A CNOT12 CSRNP3 CTDSPL CYP39A1 CYSLTR1 DMPK DPP6 EVC FAM13B FAM50B FCER2 FOLR2 IRAG1 LIPJ NRN1 OMD PDE5A REEP1 SELENOP SH3BP5 SLC25A36 SMOC2 SOX8 TAMALIN TMEM240 TRMT9B TUBGCP6 ZNF583 ZNF641

Column: ABR-13-34_Suppl1.pdf-35-LOC112268
Genes (35): ABCD2 AK9 ANK3 CASKIN2 CLIC2 CYGB DENND2C DNAH1 EPHA3 FGF9 FOXP1 GABPB2 GNAI1 HPCAL4 INA LRRC7 MT1A MYOM1 NAALADL2 NIBAN1 NUTM2B PCDHGC3 PCP4L1 RGN SLC24A4 TCF7L1 TENT5B TMX4 ZDBF2 ZEB2 ZNF155 ZNF414 ZNF470-DT ZNF658 ZNF688

Column: ABR-13-34_Suppl1.pdf-36-EIF4A2
Genes (38): ACADM CELF2 CTF1 CUBN CX3CR1 DPP10 EID1 EVC2 FNBP1 HIC1 HSPA12B IGFBP5 ITPKB KLF12 L3MBTL4 MAP3K14 MEF2C NHERF2 NLGN4X P2RX6 PJA2 PPP1R3G PRDM16 PTN REV3L ROGDI RYR2 SEMA3B SLIT2 SOD3 ST8SIA6 STIMATE TRIM58 TSHZ1 TSPAN32 UTRN VAMP1 ZNF512

Column: ABR-13-34_Suppl1.pdf-37-CCN3
Genes (40): ALDH6A1 ANKRA2 ARHGEF10 BOC BRD1 CADM1 CDC42EP3 CENPC CHIC1 DES DGKG DNER EIF4ENIF1 FHL5 GAS7 HSCB KLHDC2 LRRC4C LTBP3 MAOA MAPK4 MOB2 NFIB NPR2 NRBP2 NRXN2 PABPC5 PCDHGB7 PLAAT5 PNISR PTGS1 RNASE1 SERPINA5 SIRT4 SMG6 SNED1 SSPN WDR37 ZNF501 ZNF791

Column: ABR-13-34_Suppl1.pdf-38-CRYAB
Genes (37): ADGRL2 ANKRD24 AOX1 AP3B2 ARL4D CBY1 CELF6 CLIP4 CTTNBP2 FBXL5 GIMAP7 HFM1 HOMER2 IFT27 IGIP KCNMB1 LRP1B MEF2D MSANTD1 MTHFR NECAB1 NPIPB2 NUMA1 OSBPL1A PAPLN PYROXD2 REM1 SCN4A SEMA6D SERINC1 SLC25A26 SNX21 TMEM129 ULK1 ZC4H2 ZSCAN12 ZSWIM8

Column: ABR-13-34_Suppl1.pdf-39-TNR
Genes (38): BCL2L2 BEX5 BTG2 C8orf88 CACNA1G CCKBR CCR10 CERS1 CHRM1 COL19A1 DNAJC6 EPHA7 FHIP2B GSTA4 INO80E KANK1 KBTBD12 KIRREL3 KLHL30 MAMLD1 MAP2 MKNK2 NPTX1 NTN1 PCDHGB6 PCDHGC5 PHF2 RAB11FIP2 ROR2 RRAGB RTL8B SCAPER TCTN1 TLE2 TMTC2 TRIM50 ZNF555 ZNF660

Column: ABR-13-34_Suppl1.pdf-40-PKD1P3-NP
Genes (38): ACAD11 ACAP3 ALDH1L1 ATL1 CCSER2 CILP EMCN FAT3 FGFR1 FGL2 FRRS1L HACD4 HDAC5 IRF2BPL KLHL26 MAST4 MGAT5B MMP23B NXPE3 PCDHGA9 PCDHGC4 PDGFD PHLDB2 PLCL2 PRDM2 PRKD3 PTGFR RAB5B REEP2 RERE RHOB STAT5B STEAP4 STN1 SYNGAP1 SZT2 TRIM3 ZNF34

Column: ABR-13-34_Suppl1.pdf-41-CBLN3
Genes (40): ACTG2 ARMH4 CCDC171 CHRM3 CNN1 EDA EIF3F ESRRG FAM193B FGD5 FGF2 FREM1 HACD1 IL16 IL5RA INMT IQSEC1 JUN LDLRAD4 MEIS1 NTF3 OLFML1 PKD1L2 POLK PPP1R13B PPP3CB PSKH1 RNF11 RNF146 S100A1 SIX5 SLC25A6 SLC35E2B SMO TCEANC TRMT44 TXNDC15 YPEL5 ZFPM2 ZNF134

Column: ABR-13-34_Suppl1.pdf-42-SEPT5-GP1
Genes (36): AMPH CAV1 CDK14 CRELD1 CYB5R3 ERMAP FAM228B FBXL7 FLNC FYN GRID1 HELQ HTR2A ITGA7 KLRG1 MAN1C1 MAP9 MMP28 MYCT1 NUDT10 PABIR1 PAFAH1B1 PELI3 PNRC1 PRPH PTGIS SCGN SEMA6C SEPTIN5 SESN1 SPINK2 THRB TWIST2 VPS51 ZBTB47 ZNF596

Column: ABR-13-34_Suppl1.pdf-43-KIF26A
Genes (31): ADAMTS13 ANKAR ASPNAT BAIAP2 BEX2 CLEC14A CRYZL1 DHFR2 ECI2 FAM241A FBXW11 GAB3 HOXA2 ITIH4 LRMDA MOCS2 NALF2 NDUFS4 NPHP3 PRTG RBM24 RHOJ SLC25A21 SPAG8 THSD4 TREH TRIM68 ZHX2 ZNF667 ZNF704 ZNF727

Column: ABR-13-34_Suppl1.pdf-44-LINGO3
Genes (38): ADARB1 AIF1L ATP8B2 BHLHE22 CHGB CHST10 CTDSP2 DMXL1 DTNA FAM162B FKBP8 FLI1 FMO2 JADE1 LHFPL6 LSAMP MADCAM1 MBD5 MEOX2 MZF1 NLGN2 NMT2 PINLYP PLCE1 PLPP7 PM20D1 PRKCB PRUNE2 RAB7B RAP1A RHBDL3 SPON1 TBKBP1 TCEA3 ZC3H10 ZNF76 ZSCAN23 ZSWIM9

Column: ABR-13-34_Suppl1.pdf-45-MAP3K3
Genes (37): ARHGAP15 BTC C6 CABP1 CGRRF1 CRMP1 DNAJB5 EMILIN3 FBLN2 GLI3 GNPDA2 GOLGA8M HOXB4 HOXD4 KBTBD3 KCNE2 KLHL13 MAPK7 MTERF2 NKD1 PCDHB15 PLEKHM3 POPDC1 PPP1R9A PPP2R2B RND2 SCN9A SCTR SLC25A12 SMTN TTBK2 TTC7B WDPCP ZFP82 ZFYVE9 ZMIZ1 ZNF829

Column: ABR-13-34_Suppl1.pdf-46-NPPC
Genes (35): ADAMTS10 ADIPOQ C1orf50 CDC14A CDON CFL2 CROCC EPM2AIP1 FRZB GCNT4 IGF1 IGFBP2 JPH2 KCNA5 LAMB2 LENG8 LMBRD1 LYVE1 MAP3K12 MGP MLLT6 MYL9 PCDHGB5 PHYHIP PRMT2 RDH5 STARD8 STRADA SYPL2 TACC1 TBC1D10A TMEM179 WNK3 YPEL3 ZNF549

Column: ABR-13-34_Suppl1.pdf-47-BORCS7-AS
Genes (37): ADARB2 ADGRG2 BACH2 CD22 CD34 CNTNAP3B DCTN2 EPHA4 GIMAP5 GOLGA6L4 HSD11B1L IGF1R INPP5K KCNH2 KCNIP4 LRRN3 MAP7D3 NXF1 PLAGL1 PPP1R12B PPP1R12C PPT2 PTPRM RNPC3 SASH1 SCMH1 SCUBE1 SGF29 SIRT2 SNX29 THSD1 TUBA8 VIP ZCCHC18 ZFYVE1 ZNF211 ZNF461

Column: ABR-13-34_Suppl1.pdf-48-TERF2IP
Genes (36): AP4S1 ARRB1 BAHCC1 CAMLG CCDC80 COX7A1 CST3 DCLK2 DPY19L2 GNG11 KCNT1 KLF7 MPDZ MT-ND1 NDRG4 NHSL2 PCDHGA3 PCDHGA5 PPP1R16B PPP1R3F PTGER4 R3HCC1 RAMP2 RNASE4 RNF130 RTN4RL1 SAMD14 SELENBP1 SV2B TBC1D19 TESPA1 TNRC6A VSTM2L WDR35 ZNF493 ZNF500

Column: ABR-13-34_Suppl1.pdf-49-B4GAT1
Genes (36): AARD AGPAT1 ARID4A BEX3 CACNA1I CHD9 ELN ENAM EPHX1 FBXL22 GLIS1 LY6H LYRM7 MON2 NCALD NEK9 NLRX1 PCDHGA7 PNMA8A PRRT4 PTPRN2 RAB3A RASL12 RPS23 SARM1 SERHL2 SLC25A16 TBXA2R U2AF1L4 UBA7 USP30 XYLT2 ZFYVE21 ZKSCAN3 ZNF333 ZNF423

Column: ABR-13-34_Suppl1.pdf-50-ACSL6
Genes (39): ABCB1 ALAD BCAS3 BMP3 CCDC9B COQ8A CRIP2 DCAF8 DOCK3 EID2B FLYWCH1 FOXF2 GDF6 HSPA12A IFFO1 KCTD15 KCTD7 KLHL41 NFKBIL1 PPP1R14A RASSF9 RBPMS RBSN RHOU SEMA6A SNPH SUSD5 TNFAIP8 TSLP TUBE1 UBL3 USP53 VAMP4 XPC ZMYND11 ZNF136 ZNF285 ZNF445 ZNF554

Column: ABR-13-34_Suppl1.pdf-51-SPECC1L
Genes (40): ACTA2 AKAP12 ARHGEF15 BBS5 BSN C6orf89 CHST7 CLDN11 CLMP CORO6 CPLX2 CUTC CYP20A1 DOK6 EEF1A2 ELMOD3 F13A1 GLP1R JAZF1 KCNA6 KCNE4 LNPEP MSRB3 OLFML3 OTOGL PCDHB4 PDE8B PDGFRA PKIA RBM6 RERG SGCD SLC38A3 SOSTDC1 STON1 SYNM TIMP4 TMEM109 TTC3 ZNF709

Column: ABR-13-34_Suppl1.pdf-52-LOC105378
Genes (38): ADAMTSL4 ADD2 BNC2 CACNB2 CALHM2 COL11A2 CRTAC1 EBF4 EFEMP1 JDP2 JHY KCND1 KLRF1 LRRC27 LRRC4 MMP23B MPP7 MTX3 MYLIP NCOA1 NPR3 PCDHGA11 PHLDB1 PLD4 PMM1 RANBP10 RANBP3 RNF185 S1PR3 SIN3B SKOR1 TMEM80 UNKL USP44 WFS1 WNT10B ZCWPW1 ZNF599

Column: ABR-13-34_Suppl1.pdf-53-GLI1
Genes (37): ABHD17A ABLIM3 ACYP2 ARSK C16orf54 CAMK1 CCDC30 CLCN6 CMYA5 CNTNAP3 CYTH1 DST DYNC2I1 FAM43B GID4 GINM1 HECTD2 HSF4 IDNK KCNK17 LRRC49 MEF2A MYH3 NEFM NUDT16 PCDHGB4 PHKB PIP5K1C PRRG3 SDK2 SH2D3C SPEGNB STX12 TMEM130 TUBB4A WDR19 ZRANB1

Column: ABR-13-34_Suppl1.pdf-54-NYAP1
Genes (38): ADAMTS1 BCKDHB BGLAP CAPN3 CCDC8 CPAMD8 CUEDC1 CYB5R1 DRC3 EFHC2 FAN1 FBXO27 GABRA2 GGT5 GLIPR2 GNMT IDS INAFM2 LRCH2 MAN2C1 MDH1B MXRA7 MYO9A OPHN1 PAMR1 PCSK7 PITPNC1 PKD1 SERGEF SMIM10 SPATA20 SPIN2B SYBU THRA TRIL USP2 ZNF518B ZNF589

Column: ABR-13-34_Suppl1.pdf-55-LOC105369
Genes (37): ADCYAP1 ARHGEF40 BNIP3 CERK DHH DIPK2B DNASE1L3 FAM180A GJC2 HK1 LNP1 LYST NOS1 NPIPA8 NTRK2 OSCP1 PBX3 PDE9A PDLIM3 PIK3R1 PLEKHH2 PRKAG2 PSD RIMS2 RSPO2 SARDH SEC14L6 SHISAL1 TAGLN TGFB1I1 THYN1 TMEM121 TSNARE1 WDR6 WDR7 ZNF32 ZNF569

Column: ABR-13-34_Suppl1.pdf-56-FKBP5
Genes (37): ABHD14B ADRA2B CCDC136 CFAP70 COLQ COQ10A CSRP1 EPC1 EPHX2 FUNDC2 GULP1 KAT8 KLF4 LYSMD4 MDGA1 NYNRIN PARP6 PCDHGA6 PHC1 PKN1 PLIN1 PRNP PTCHD1 PTGDR RFTN2 SAXO1 SLC8A2 SNX18 SPMIP6 THBD TMCC2 TMPRSS9 TRIM4 ZC3H12B ZFP3 ZNF14 ZNF577

Column: ABR-13-34_Suppl1.pdf-57-LOC102724
Genes (39): ADAMTSL4 AKAP6 DBT DISP1 DLC1 ERCC6L2 FBXO3 HADHB IDUA KCNMA1 MLXIP NAA80 NELL1 NUTM2E OGA PACSIN1 PALMD PCDHGB3 PDE4A PGA5 PKIG RBM11 RTN1 SAT2 SERTAD2 SHPRH SLC2A12 SOX15 SOX18 TENM1 TPSG1 ZC3H7B ZIK1 ZNF106 ZNF219 ZNF436 ZNF446 ZNF454 ZNF503

Column: ABR-13-34_Suppl1.pdf-58-ALDH2
Genes (38): A2M AKTIP ANKRD44 ARL14EP CACNA1A CD200R1 CDPF1 CEP63 CYP4V2 DGKD EBF3 FAM174A FBLL1 FILIP1 GDNF H6PD HYDIN IKZF5 IL17RC INSC LEPROT LTF MBNL2 MT1X NAV3 NDE1 PKD2L2 RFX2 SLC27A3 STAT6 SYNJ2BP TCF25 TMEM91 TTC21A WDR48 WNT9A ZNF625 ZNF784

Column: ABR-13-34_Suppl1.pdf-59-HYI
Genes (36): ABLIM1 ATXN3 CAT CCDC92 CD160 CDC42EP4 CDH26 CPEB2 CREBL2 DDX24 ENOX1 ERG FAM171A1 FAXC FBXO17 FEZ1 INKA2 IVD MGLL OXCT1 PCDH10 PCDHGA10 RBFOX3 RTL8C SHANK3 SLC16A9 SLC25A41 SLC4A10 SMARCA1 SNX2 SPSB3 SRPK3 TBC1D25 THAP7 ZNF177 ZNF439

Column: ABR-13-34_Suppl1.pdf-60-LOC107984
Genes (38): ABCB4 AK3 ANXA6 AQP1 ARHGEF3 ASPDH BTD CAPRIN2 CCDC169 CCPG1 CES1 CFAP54 CHD5 CHGA CNGA3 CYLD DDR2 GNG2 KIAA1614 N4BP2L1 NEK10 PAN2 PELI2 PIN1 PNCK PRSS23 PTGR3 SATB1 SERPINF1 SGCE SLC49A3 SNAP25 SOX17 THTPA TINF2 TLCD5 WBP2 ZBTB49

Column: ABR-13-34_Suppl1.pdf-61-FOXO6
Genes (40): ACSS3 ADAM11 AMOTL1 ANKRD6 ASIC1 ATP4A C17orf107 CACNA1H CAVIN1 CDNF CRYBG3 DCHS1 DIP2C DNAJB4 DNALI1 FUZ GPSM1 HDX INTU KCNJ5 KDM4B KLF10 KPNA5 LIX1L MAP2K7 NIPAL3 NPIPA7 NR1D2 PFN4 PPM1A RAB39B RCSD1 SAXO2 SMIM11 SRRM2 TRPC1 TSPAN18 VWA5B2 ZDHHC17 ZNF302

Column: ABR-13-34_Suppl1.pdf-62-IRF1-AS1
Genes (37): AAK1 ADH1C APC2 APH1B AS3MT ATF4 ATF7 ATP10D BBIP1 CD207 CHD3 CHURC1 CYP4X1 F8 GALNT11 KAT5 LRAT LRRC70 MPV17L NTAN1 PARVA PGA3 POLDIP3 PRKACA PURA RCOR3 SDK1 SELENOM SORBS3 SPOP SULT1C4 SYT2 TBCEL TLR9 TMEM63C UBE2G2 ZNF304

Column: ABR-13-34_Suppl1.pdf-63-SV2A
Genes (39): ATN1 BTF3 CAMK1D CAMK2D CDH2 CDIP1 CHRM2 DCUN1D4 DYRK1B EHD2 ENTREP2 FBXO9 FERMT2 FHOD3 FLNA GLRB GRIK2 IL33R LIPF LOXL4 MAPK8IP3 MTUS2 NUDT7 PCDHGA8 PDCD4 PLSCR4 RNF152 SCG5 SEMA4C SMARCC2 SSBP3 TFDP2 TSTD2 VCF2 WBP1L ZFHX2 ZNF324 ZNF429 ZNF655

Column: ABR-13-34_Suppl1.pdf-64-AAMDC
Genes (39): ALKBH5 AMOTL2 CACNA1C CBLN1 CCDC102A CDKL1 CFAP44 CFAP46 CHAD CNBP CYP2E1 DBP DDIT4L EID3 FTO GP1BB GRK4 GSTT2B HAND2 HPSE2 KRABD1 LRP3 LRRC10B MT1E MYLK NPIPB6 NUMBL P2RX1 PDILT RIPOR1 SCRN2 SIRT1 SNX19 SUSD4 TBCK TCEAL4 TPM2 ZNF737 ZNF763

Column: ABR-13-34_Suppl1.pdf-65-ABHD6
Genes (35): ACOT2 ADRA2A AFAP1L2 AK4 AKAP17A ANGPT1 ARLN AUTS2 BEX1 C16orf96 CFAP221 CLEC1A DIPK1C FAM124A FBLN7 FER HRCT1 IQSEC2 MICAL3 MYL6B NPIPA5 NSMCE3 PDZRN4 PGA4 PTBP2 RABEP1 ROM1 SYT11 THBS4 TRARG1 TSHZ3 TSPAN2 VAT1L ZNF521 ZNF615

Column: ABR-13-34_Suppl1.pdf-66-ZNF366
Genes (39): ADGRA2 BCKDHA C13orf46 CELF4 CPXM2 CYB561D1 CYP1B1 DGKB DNM3 DPEP2 DSTN ELMO1 FBXO24 GFOD1 GIPC3 GLUL HAP1 IGDCC4 IL3RA KIAA1755 KIF5A MN1 MPL NTRK1 PCBP4 PCDHA3 PJVK PPARGC1A RWDD1 SLC41A1 TRABD2B VEGFB WDR47 ZBED3 ZNF19 ZNF44 ZNF470 ZSCAN31 ZZEF1

Column: ABR-13-34_Suppl1.pdf-67-SLC44A2
Genes (33): ABCC9 ABL1 APCDD1L ATP6V0E2 CCDC50 CCNDBP1 DAAM1 EVA1C GLIPR1L2 GOLGA6L1 HDAC4 HDGFL3 KCNA1 KRCC1 L3MBTL1 LETMD1 LPAR4 MOB3C NOVA2 NR1H2 PAPPA2 PPP4R4 RNF14 RNF217 RXRB ST13 STXBP5L TBC1D14 THAP11 TMEM242 UNC5D YPEL2 ZNF141

Column: ABR-13-34_Suppl1.pdf-68-ADCY6
Genes (38): ACTN2 APOLD1 CCDC160 DOC2B ECSCR EGR1 FAM171B FZD1 GTPBP1 HGF ITGA10 LCAT LZTS2 MACF1 MBTPS1 MTMR7 NBPF1 NME9 NPIPA1 REPS2 RIPOR3 RMDN2 S1PR3 SELENOW SHC3 SLC23A2 SNAI3 STAB2 TMEM178A TMEM74 TSHZ2 ZBTB14 ZBTB48 ZBTB7C ZNF595 ZNF839 ZNF844 ZSWIM7

Column: ABR-13-34_Suppl1.pdf-69-RAB27A
Genes (38): ADRA1D ASB1 CABP7 CFAP36 CGGBP1 CLEC4G CSDE1 DYM EGFL7 ENGASE GKAP1 IL6R INTS6L KCTD2 KRABD3 MAP1A MPPED2 MPRIP MRTFA MYCBPAP PAQR7 PCDHGA12 PDE6B PFDN5 PI4KA PLPPR2 PMP22 POPDC2 RPL10A RPL5 RSPO3 SCRG1 STARD13 TF TTYH2 ZFHX4 ZNF442 ZNF83

Column: ABR-13-34_Suppl1.pdf-70-ZNF248
Genes (35): ANKS1A ART4 ATPAF1 CCDC192 DENND6B ECM2 EMILIN1 EPAS1 FAM193A GADD45B GLI4 GLIPR1L1 GPLD1 GRIN2C GZMM HIPK3 IKZF4 INAFM1 IRX3 KCTD12 MAP4K2 MEGF9 NDST4 NMNAT3 PDIA2 PDK3 PIAS1 POLL PPP1R12A PRKG1 RXRA SMPD1 TCF4 UROD ZBTB40

Column: ABR-13-34_Suppl1.pdf-71-CARTPT
Genes (38): AGER APOBEC2 APOL3 ATP2B4 AZI2 BBX BCAM CAMK2G CDK5R2 CEP112 CHD2 CHST9 DEPP1 DPYD FAM114A2 FAM194C FBXO8 FILIP1L GIN1 GLT8D2 JMJD7 KANK4 KLHL21 KLHL4 MLLT1 MUC6 NANOS1 PAIP2 PLCB4 RASL11A RING1 SCAMP1 SORCS2 TACR2 TRAPPC12 VIM ZBTB37 ZNF740

Column: ABR-13-34_Suppl1.pdf-72-LILRB5
Genes (35): ANKRD31 ASB16 ATF7-NPFF AUH BLK C8orf34 CCNG1 CIMAP1C CNTNAP1 FBXL13 FGFBP2 GABARAP HERC3 IGSF11 ISL2 ISLR2 KRABD4 MAPK11 MOB3A NEURL4 NEXN NWD1 PCDHGA4 PCF11 PDE1B PEBP1 PLVAP SGSH SLC24A3 STK11 STX1B TECPR1 WIPF3 ZNF585B ZNF821

Column: ABR-13-34_Suppl1.pdf-73-ASPRV1
Genes (41): ART3 ATXN7L1 BMPR1A CCDC91 CYP7B1 DHRS4 ECHDC3 EFR3B EIF3G ELOVL4 ENHO ENKD1 EXOC7 FBXO31 GALNT15 HEMK2 HSPA1L IGFBP4 IMMP2L ITIH3 IZUMO4 MDP1 MSS51 NCDN PEX19 POMGNT2 PRDM6 RNASEL RPL11 RRAGA SCG2 SLC26A5 SOS2 SPMIP5 TBL1X TECPR2 TPD52L1 TTYH1 TXNRD3 ZNF517 ZNF778

Column: ABR-13-34_Suppl1.pdf-74-DDHD2
Genes (36): A4GNT ACO2 ACVR2A AKR1C2 APBA1 ARHGEF4 CABP5 CDC14B CLCNKB CX3CL1 DEAF1 EPS15L1 FEZ2 GPR135 GSTM3 KLRB1 LRRN2 LY6G5B MAF MAP1LC3A NIPAL4 PACS2 PARM1 PIP4P2 POMC RASA3 RGL2 SLC4A3 SLC60A1 ST3GAL6 TET1 THAP2 TSPAN4 VPS35L WASF2 ZEB1

Column: ABR-13-34_Suppl1.pdf-75-SYF2
Genes (33): ANTXR2 ATP4B BTRC CAPS2 CHST15 CLASRP CTNNA3 CXCL14 CYP4B1 EIF4EBP3 GGT7 KIF17 LANCL3 MRAS MYO15B MYO1C NPHP1 OSBPL6 PBX2 PLA2G5 RGS7 ROBO4 RTL6 S1PR2 SCART1 SGSM3 SLC25A28 SNRNP70 TPM1 WHRN ZBTB10 ZNF510 ZRSR2

Column: ABR-13-34_Suppl1.pdf-76-SYDE2
Genes (36): ANKRD34A B3GALT4 C11orf21 C1orf21 C2orf81 CIC CLK1 CPEB3 CYRIA DNAJB2 DPYSL4 EEF1D EEF2K EIF2D EPHA6 FTCDNL1 GKN1 GNA14 GPAT3 HABP4 HAGH HGSNAT IGSF9B KIAA0232 MBLAC2 MORN4 MORN5 NRXN3 NSG1 STON2 SVIL TNN TRIM23 USP19 ZNF773 ZNF879

Column: ABR-13-34_Suppl1.pdf-77-JAKMIP2
Genes (37): ABCC5 AKAP10 ARL6 ATG14 C6orf58 COL6A2 DGKE ERGIC1 FRMPD3 GHRL HDAC9 HVCN1 ICAM2 JUND LRRTM2 MEGF8 MEIS2 MIEF2 NACC2 NFE2L2 NID1 OAZ2 PITPNM3 PLA2G4C PPARGC1B PPM1M RAB28 SERPING1 SFRP2 SIX2 SLC16A14 SLC41A3 TBX1 TMEM218 TRDMT1 ZNF527 ZXDB

Column: ABR-13-34_Suppl1.pdf-78-TMEM116
Genes (35): AKR1C1 AKT3 ARC ARHGAP29 ARHGAP31 ARL10 ATP9B B9D1 C2orf92 CABCOCO1 CRISPLD2 ENDOD1 FBXO42 GLDN GPC6 GSTT2 GUCA1B ILK IRAK1BP1 KAZN KHNYN MDFIC MIGA1 PLD6 POPDC3 PPP2R2C RBFOX2 RNF122 SCML4 SLC12A4 SLC18A2 SMIM5 TMIE UNK USP25

Column: ABR-13-34_Suppl1.pdf-79-KCNIP2
Genes (33): AGBL3 APPBP2 BAG3 BEGAIN BRSK1 CASZ1 CCDC39 CUEDC2 DYNLL2 EFCAB14 EML5 EPS15 FZD8 HERC2 HSPA2 NPFF NUDT6 PGC PLPPR4 PRPF40B RIMS1 RPL15 RUSC2 SETD7 STK32A STX8 TIGIT TMEM268 TRPV1 VEZF1 ZNF43 ZNF84 ZSCAN30

Column: ABR-13-34_Suppl1.pdf-80-FBXO7
Genes (34): ARL6IP5 BEND4 BEND6 BTG1 CALM1 DIPK1A FAM184A GALT GP1BA GRAP2 KLHDC8B LHX6 MAN2B2 MAU2 METTL14 MINDY3 OAF PDE4D PNMA1 RABL2A RASSF2 RASSF3 RNASEH2C RPL10 RUNDC3A SKIC3 SMAD4 SPIN2A TRO USE1 WTIP ZFP37 ZNF407 ZNF717

Column: ABR-13-34_Suppl1.pdf-81-CNR2
Genes (36): ARL6IP4 COPZ2 DMAP1 DNAJC28 FRMD4A GOLGA8B IRAK3 KIAA0825 LIAS MEF2B MTARC2 OTUD5 PCDH20 PCDHGA2 PLEKHA4 PRR29 RPL13 RPL22 RSAD1 SDC2 SEC62 SHF SLC25A23 SMYD1 SPATA9 TMEM71 TRIP11 TTC14 TTC36 TTN UBE2Q2 VTI1B XCR1 ZNF22 ZNF420 ZNF610

Column: ABR-13-34_Suppl1.pdf-82-LONRF1
Genes (39): ADH5 ADH7 AGAP5 ALKBH7 ARHGAP28 ARHGEF17 ARHGEF28 ARMCX3 BCAR3 C1RL CCDC146 CCDC66 CFP CSPG4 FYRD1 GTPBP6 H3-7 HECTD4 IGBP1 IL17RD LDHB NIN NRROS NT5M OTUD1 PARP8 PENK RAPGEF4 REV1 SLC30A4 SON TCEAL8 TK2 TLCD4 TPGS1 TTC34 TXNRD2 ZNF831 ZNF880

Column: ABR-13-34_Suppl1.pdf-83-LOC107985
Genes (36): ADM5 APOBEC3C BCDIN3D BTNL9 C1orf162 C5 CCDC158 CCDC81 CD163L1 CD79B CDIPT CDK20 CIPC DIPK2A DZIP1L EPOR HMBOX1 ISCA1 KREMEN1 KYAT1 LPP MATCAP1 MYADM NRTN NXN PGRMC2 PPFIA2 RHOBTB1 SENP8 SNAPC3 SPMIP11 TGFB3 TRNP1 TSSK4 VENTX ZFAND3

Column: ABR-13-34_Suppl1.pdf-84-TPST1
Genes (40): ALKBH3 BORCS6 C8orf48 CAPS CD99 CENPT DLL1 FAM76A GALNTL6 GLI2 GUCY1B1 HACE1 MAP4 MAPRE2 MBNL1 MT2A MYCBP2 N4BP2L2 NEURL1B NOL3 NUPR1 PACS1 PALLD PECAM1 ROBO3 SERTAD4 SH3GLB2 SLC8A1 SMAP2 SMIM41 SPAAR TAFA4 TLN1 TLR3 TRIM74 TSPAN9 YBEY ZNF112 ZNF311 ZNF775

Column: ABR-13-34_Suppl1.pdf-85-DNM1P41
Genes (34): ACOT1 ALDH1A2 CAMK2A CBY3 CHST3 CLSTN3 EDNRB EFEMP2 EIF1B EPN2 FGF7 FLG LY9 MTCP1 NCOA4 NFATC1 PCDHGA1 PHC3 PHLDA3 RARB RWDD2A SETD1B SLMAP TBC1D5 THSD7A TPRG1L TRIM8 TTC23 WASF1 WWTR1 XCL2 ZNF426 ZNF548 ZNF606

Column: ABR-13-34_Suppl1.pdf-86-REEP5
Genes (40): ASB5 ATXN1 C1S CAP2 CBR4 CCDC191 CNST CSDC2 CYP27C1 DCTN1 DENND4A DIPK1B ECSIT EMP3 FOSB FRA10AC1 GABRB3 GKN2 GPC3 HYAL1 IFTAP IRAG2 KSR1 LRRC75B MCRIP1 MT1G NPEPL1 PIK3R3 PRKCQ R3HDM2 RIPOR2 RPL14 RRAS SRRM5 ST6GAL2 TMEM245 TRANK1 XAB2 ZNF154 ZNF528

Column: ABR-13-34_Suppl1.pdf-87-MCPH1-AS
Genes (36): ADH4 AGAP1 BAG2 CCT6B CD27 COL28A1 CRTC3 CXCR5 DZIP3 ESAM GNAQ HBP1 HMCN1 INCA1 JAML JPH3 KMT2C LAPTM4A LOC730098 LRP4 MPPE1 NAALADL1 NFE2L1 NKX3-2 NME4 PGBD1 POLR3H PRKD1 SGCB SHISA4 SKP1 TAF1C THNSL2 TMED6 VPS13C ZNF433

Column: ABR-13-34_Suppl1.pdf-88-MDM1
Genes (40): ANKRD40 C1R CNIH2 COQ6 DGCR6L DNHD1 FAM234B FBXO44 FBXW8 FKRP FOXO1 HIRIP3 ID3 LAT LIPT1 LMO4 MAP1B MBD1 MTMR12 MTR NCS1 OGG1 P3H2 PCOLCE2 PKD2 PLXNA4 PRKCH RPL6 SCPEP1 SCUBE3 SEPTIN4 SLC13A3 SLC9B2 SLIT1 TANGO2 TMEM38A TMEM61 TSNAXIP1 XPNPEP2 ZNF197

Column: ABR-13-34_Suppl1.pdf-89-ZNF385A
Genes (39): ACOXL AP1S2 ARVCF ATP5PO BBS4 C17orf113 CD81 CDS2 COG1 DAPK3 DSTYK GPC4 GUCY1A1 HHIP HOXD3 IFT140 JADE2 MTCL2 NAV2 ORAI3 PCYOX1L PFKM PHF7 PIK3R6 RMDN1 RPL21 SLC25A45 SLU7 SNAPC2 SOX7 TAF10 TBC1D9 TEX2 THAP6 TMEM167A USP27X ZKSCAN2 ZNF226 ZNF561

Column: ABR-13-34_Suppl1.pdf-90-RASSF8
Genes (40): ADGRL1 ATM BRK1 CHKB CLN5 CROT DCTN3 DYNC1I1 EHBP1L1 ETFDH EXOC6B FRMD6 GAS2L1 GBGT1 HCFC1R1 HEY2 HIGD1B IHO1 INKA1 LGI2 LRCH3 MATK MFNG MTSS2 NUDT11 PAX6 POGZ PRR14 PTPN4 RFXAP RNF38 SLITRK4 SMYD4 SNCA ST3GAL5 STOML1 SULT1A1 VMA22 VPS11 ZMYM6

Column: ABR-13-34_Suppl1.pdf-91-GALNT13
Genes (40): ASIC3 ASMT CADPS CDC37L1 CDC42BPA DPYSL3 FBXL15 FGD1 FRAT1 GAP43 GNG12 GNG3 GSE1 HDAC7 HMGN5 HOXB2 KLHL42 LAYN LIN7B NCAM2 NOX5 PALD1 PCDHAC2 PDCD7 PDLIM4 PLEKHO1 RILPL1 RPS27A RWDD2B SARAF SLC35F3 SUFU TBCD TRIM22 TSSK3 WSB1 ZNF275 ZNF428 ZNF48 ZNF71

Column: ABR-13-34_Suppl1.pdf-92-HADH
Genes (39): ABCD4 ADAMTS17 ADGRB2 CASD1 CDADC1 CNPY4 ELAPOR2 EPB41L2 FIGNL2 FREM2 GPRC5B KIAA1191 LTBP1 MAP3K20 MFN2 MIB2 MR1 MT-CYB MYO16 NDST1 NSA2 PANK4 PCDHGB2 PCYOX1 PDPR PIGP PJA1 PPM1F PYGO1 RPL23A RPL4 SFMBT2 STOM SYDE1 TM6SF1 TMEM119 USP11 ZNF649 ZNF804A
